Gene lists read by software from the paper's tables and supplementary files (Rummagene). Names were converted to human gene symbols, whatever the organism studied; row order is not kept.

Genes (8): EGF, EGFR, IGF1R, IGF2, MSTN, MYF5, MYF6, PAX7
Column: 12860_2021_Article_376.nxml--Gene
Caption: The mRNA expression of the satellite cell marker paired box 7 (PAX7, Table **4**)  mRNA expression of myogenesis-associated genes (least square means ± standard errors) after 72 h of proliferation35 °CMyogenic transcription factorsPAX7MYF5MRF4Growth factors and growth factor receptorsMSTNIGF2EGFIGF1REGFR

Paper: PMC8236195
